Paper: PMC8976366
Source: Rummagene, which extracts columns of genes from supplementary tables. Genes are given as human symbols even where the study used another organism, and not in the table's order.

Column: 40360_2022_Article_556.nxml--Gene_name
Caption: miRNAs and target genes in the network were shown in Table 5 and Table **6**  List of top-regulated genes in the miRNA-mRNA regulatory networkYPEL2TP53INP1XYLT1ZC3H6NR5A2PPP2R2CFAIM2EPHA4YPEL1THBS1CD44IGFBP5ITGA3WDR43
Genes (14): TP53INP1, IGFBP5, WDR43, YPEL1, EPHA4, ZC3H6, YPEL2, NR5A2, XYLT1, ITGA3, PPP2R2C, CD44, THBS1, FAIM2
